Paper: PMC3287894
Gene lists read by software from the paper's tables and supplementary files (Rummagene). Names were converted to human gene symbols, whatever the organism studied; row order is not kept.

Column: 1753-6561-5-S9-S56.nxml--Gene
Caption: Li and Leal [9]. For each approach, the variants are ranked by −log10(P-value). Table **4**  Comparison of ranking approachesFLT1bTBX18AMPD3C8ORF31ADAM7TMEM67SBF2KIAA0802AIF1FARP1
Genes (9): ARNT KDR HIF1A FLT1 ELAVL4 FLT4 VEGFA VEGFC HIF3A

Column: 1753-6561-5-S9-S56.nxml--Single-marker_test
Caption: Li and Leal [9]. For each approach, the variants are ranked by −log10(P-value). Table **4**  Comparison of ranking approachesFLT1bTBX18AMPD3C8ORF31ADAM7TMEM67SBF2KIAA0802AIF1FARP1
Genes (7): OR2T34 LRRK2 RUNX2 ZNF823 BRCA1 ABL2 AIF1

Column: 1753-6561-5-S9-S56.nxml--Collapsing_method
Caption: Li and Leal [9]. For each approach, the variants are ranked by −log10(P-value). Table **4**  Comparison of ranking approachesFLT1bTBX18AMPD3C8ORF31ADAM7TMEM67SBF2KIAA0802AIF1FARP1
Genes (7): AIF1 AMPD3 SBF2 SLCO1A2 TBX18 FARP1 ADAM7

Column: 1753-6561-5-S9-S56.nxml--CMC_method
Caption: Li and Leal [9]. For each approach, the variants are ranked by −log10(P-value). Table **4**  Comparison of ranking approachesFLT1bTBX18AMPD3C8ORF31ADAM7TMEM67SBF2KIAA0802AIF1FARP1
Genes (8): MTCL1 AMPD3 FARP1 TBX18 TMEM67 AIF1 ADAM7 SBF2
